Gene lists read by software from the paper's tables and supplementary files (Rummagene). Names were converted to human gene symbols, whatever the organism studied; row order is not kept.

Genes (96): ADAM8, AIF1, AIM2, ANLN, B2M, BAK1, BCL11B, BST2, BTK, C1QA, C1QB, C1QC, C3AR1, CCNB2, CD2, CD274, CD300A, CD3D, CD3E, CD40, CD44, CD48, CFB, CORO1A, CTSC, CTSS, CXCL16, CXCR4, CYBA, CYBB, CYP7B1, DAPK2, DTX3L, EIF2AK2, ESCO2, FCER1G, FGL2, FGR, FYB1, GAPT, GBP2, GBP4, GBP5, GPR183, GSDMC, GSDMD, HCK, HCLS1, IFI35, IFI44, IFIT3, IL18BP, IL27RA, IRF1, ITGAL, LAT, LAT2, LCK, LCP2, LYN, MAP3K14, MOV10, MPEG1, MSN, MYO1F, NCF1, NCKAP1L, NFKB2, NLRC5, PARP14, PARP9, PSMB10, PSMB8, PSMB9, PSME1, PSME2, PTPN6, PTPRC, RIGI, RNASE6, RSAD2, SELPLG, SIRPA, SLA, SLC15A3, SP110, TACC3, TAP1, TAP2, TAPBP, TCIRG1, TLR3, TOP2A, TREML2, TYROBP, UBD
Column: ALL-78-464-s017.xlsx-pantherGeneList_6-Unnamed_1
Caption: into two distinct nodes corresponding with immune response and cell proliferation (Figure 1U, Tables **[Link]**)  Table S5  Click here for additional data file

Genes (75): ANLN, ASPM, AURKA, AURKB, BIRC5, BORA, BRCA1, BUB1, BUB1B, CCNA2, CCNB1, CCNB2, CDC20, CDCA2, CDCA3, CDCA5, CDK1, CDKN3, CENPA, CENPE, CENPF, CENPW, CEP55, CKS1B, CKS2, DBF4, DSN1, E2F2, ECT2, ERCC6L, ESCO2, FANCA, FANCI, FIGNL1, IQGAP3, KIF11, KIF18A, KIF18B, KIF20A, KIF20B, KIF23, KIF2C, KIFC1, KNSTRN, MELK, MKI67, MYBL2, NCAPG, NCAPH, NDC80, NEK2, NUF2, NUSAP1, PIM2, PLK1, PLK4, PRC1, PTPN6, PTPRC, RACGAP1, RAD51, RAD54L, SKA1, SKA3, SMC2, SPAG5, SPC25, STIL, TACC3, TICRR, TOP2A, TPX2, TRIP13, TTK, UBE2C
Column: ALL-78-464-s019.xlsx-pantherGeneList_7-Unnamed_1
Caption: into two distinct nodes corresponding with immune response and cell proliferation (Figure 1U, Tables **[Link]**)  Table S6  Click here for additional data file

Genes (267): ADAM8, AIF1, AIM2, ALOX15, ALOX5AP, ANLN, APAF1, ARAP1, ARHGAP11A, ARHGAP19, ARHGAP4, ARHGAP9, ARRB2, ASPM, AURKA, AURKB, B2M, BAK1, BCL11B, BIRC3, BIRC5, BORA, BRCA1, BST2, BTK, BUB1, BUB1B, C1QA, C1QB, C1QC, C3AR1, CCDC34, CCNA2, CCNB1, CCNB2, CD2, CD200R1, CD274, CD300A, CD3D, CD3E, CD40, CD44, CD48, CD52, CD53, CD69, CDC20, CDCA2, CDCA3, CDCA5, CDH3, CDK1, CDKN3, CENPA, CENPE, CENPF, CENPW, CEP55, CFB, CKAP2L, CKS1B, CKS2, COL3A1, CORO1A, CSF2RB, CTSC, CTSS, CTSW, CXCL16, CXCR4, CYBA, CYBB, CYP7B1, DAPK2, DBF4, DEPDC1B, DSE, DSN1, DTX3L, E2F2, ECT2, EIF2AK2, EPHA4, EPSTI1, ERCC6L, ESCO2, EVI2A, FANCA, FANCI, FCER1G, FGL2, FGR, FIGNL1, FYB1, GAPT, GBP2, GBP4, GBP5, GEN1, GMFG, GPR183, GPR34, GPSM3, GRAP2, GRK5, GSDMC, GSDMD, GZMA, HAS3, HCK, HCLS1, HCST, HDC, HELZ2, HMMR, HS3ST1, IFFO2, IFI35, IFI44, IFIT3, IL18BP, IL19, IL27RA, IL2RG, IL33R, IQGAP3, IRF1, ITGAL, KIF11, KIF15, KIF18A, KIF18B, KIF20A, KIF20B, KIF23, KIF2C, KIFC1, KNSTRN, KPNA2, LAIR1, LAPTM5, LAT, LAT2, LBH, LCK, LCP2, LGALS3BP, LOX, LPCAT1, LPXN, LTBP1, LY75, LYN, MAP3K14, MELK, MID1, MKI67, MMP14, MOV10, MPEG1, MSN, MTFR2, MTHFD1L, MX1, MYBL2, MYO1F, MZB1, NAA25, NCAPG, NCAPH, NCF1, NCF2, NCF4, NCKAP1L, NDC80, NEK2, NFKB2, NFKBIE, NKG7, NLRC5, NUF2, NUSAP1, PARP14, PARP8, PARP9, PARVG, PBK, PIF1, PIM2, PLAU, PLCB2, PLK1, PLK4, PRC1, PRR11, PSMB10, PSMB8, PSMB9, PSME1, PSME2, PTPN6, PTPN7, PTPRC, PTPRK, RAC2, RACGAP1, RAD51, RAD54L, RAPGEF5, RGS1, RIGI, RNASE6, RNF144A, RRM2, RSAD2, RUMY1, SAMD12, SAMSN1, SASH3, SELPLG, SEMA4C, SHCBP1, SIRPA, SKA1, SKA3, SLA, SLC15A3, SLC6A14, SLFN5, SMC2, SMIM3, SOCS1, SP100, SP110, SPAG5, SPC25, SRGN, STARD4, STIL, STING1, STK17B, STOM, TACC3, TAP1, TAP2, TAPBP, TCIRG1, TEP1, THBS1, TICRR, TIMP1, TLR3, TNFRSF18, TOP2A, TPSAB1, TPSB2, TPX2, TREML2, TRIP13, TROAP, TTK, TYROBP, UBA7, UBD, UBE2C, UBE2L6
Column: ALL-78-464-s009.xlsx-Sheet1-Table_S4_List_of_transcripts_that_overlap_in_human_and_experimental_EoE
Caption: the mouse EoE transcriptome and 25% of the human EoE transcriptome (Figure 1T, Table **S4**)  Table S4  Click here for additional data file

Genes (59): ABLIM3, ABTB2, ACER1, AIF1L, ANKRD37, ATG9B, BAIAP2L2, CALML3, CD207, CHAC1, CLDN10, CLIC3, CMKLR2, COBL, COXFA4L2, CRCT1, CST6, DAPL1, DGAT2, ECM1, EPS8L1, EPS8L2, FAM107B, FAM25C, FLG, GJA1, GSTA4, IL18, IL1A, KPRP, KRT32, KRT78, KRTAP3-2, LNX1, LYPD2, MAP1LC3A, NGEF, NQO1, NRTN, PAQR8, PER1, PORCN, PPL, PPP2R2C, RASAL1, RASGEF1B, RNF223, S100A14, SBSN, SCEL, SLURP1, TCP11L2, TGM3, TRIM2, TSPAN7, TTC22, TUFT1, VIPR1, YOD1
Column: ALL-78-464-s009.xlsx-Sheet1-Unnamed_1
Caption: the mouse EoE transcriptome and 25% of the human EoE transcriptome (Figure 1T, Table **S4**)  Table S4  Click here for additional data file

Paper: PMC9892241
